Paper: PMC7902570
Source: Rummagene, which extracts columns of genes from supplementary tables. Genes are given as human symbols even where the study used another organism, and not in the table's order.

Column: 10120_2020_1126_MOESM1_ESM.docx-1-Genename
Caption: Supplementary file1 (DOCX 3519 kb)
Genes (9): KITLG, KDR, ERBB2, VEGFA, PIK3R1, KIT, GAPDH, PIK3CA, EGFR
